Gene lists read by software from the paper's tables and supplementary files (Rummagene). Names were converted to human gene symbols, whatever the organism studied; row order is not kept.

Genes (11): MST1 PREX2 GOLGA6L6 CIROZ VCX3B MUC4 BRAF PRG4 OR2T33 NRAS POTEH
Column: nihms-362881.nxml--Gene
Caption: gene based on the number of mutations detected, gene length, and background mutation rates (**Table 1**)  Significantly mutated genes in 25 melanoma tumorsBRAF*NRASMUC4PREX2GOLGA6L6VCX3BPOTEHOR2T33C1orf127PRG4MST1

Genes (39): B2M PYGL EPB41L3 NME5 ATP6V1C2 PDCL YIF1A PRMT9 SNRNP70 ZNF598 BICRA PFKP FBXW10 XPO7 PROK1 AVPR2 OTUD7A AMZ1 KIT MICAL2 OAS3 EDNRB GTF3C2 CPD ROS1 PTPRZ1 CDKN2A ZFYVE9 SP9 ARID2 ANK3 XKR4 CCDC142 ZDBF2 INF2 MATN4 MED6 PORCN CHADL
Column: NIHMS362881-supplement-3.xlsx-TABLE_S6-Unnamed_1
Caption: the genomes of twenty-five metastatic melanomas and peripheral blood obtained from the same patients (**Supplementary Table S1**)

Genes (1368): ESRRG BMP1 C16orf82 ICA1 C6orf52 RALYL C1QB SPEF2 CLTRN TAF11 ENTHD1 PPDPFL HECW1 SLC20A2 DGKB PI15 SCD5 MUSK AP5Z1 EIF3L CFAP70 NAV2 CDCA7 CTIF ASH1L NYAP2 KLRC1 DTWD1 SETMAR LY86 PTPRD RGS18 ATRN TENT5D PI4KB MTRR RGS17 TPTE2 KCNB2 PDIA3 SP110 DHRS7C LGSN MCF2L2 TAF1B SNCAIP ECHDC2 MMP1 SGCD CCDC39 AKAP13 ERCC8 DSP EPHA3 HLA-G KLF6 PDZD2 HERC2 DNAH3 TENT2 SMAP1 PLPP4 TP53BP1 HECA CIBAR1 C1QTNF6 SLITRK1 ZCCHC8 STK11 PCDH18 CYTH1 CTNNA3 RPL22L1 CHRAC1 PKN2 KLHDC10 FOXG1 CNOT12 PCDH20 OCRL RIMS1 SLCO1B1 HSPB3 DMXL2 CD9 C1orf115 ERO1A COPB1 LHX3 DYNLRB2 CRYL1 CNTNAP5 FPGS RHOB CD109 RNF182 ZNF717 TOP1 XKR3 ATXN1 MOCOS NDUFAF6 TMEM158 RNF166 SERPINB5 NDST4 AGTPBP1 MACROH2A2 ADCY2 HGSNAT UBL4B FXR1 GRAMD4 ITPKB MAP3K7 TFAP2A ALG13 GFOD1 ADGRB3 NCOR1 SGK1 GRM8 PLEKHM3 SRSF3 FAM193B CECR2 CYFIP1 WDR55 COX7C AMPH SFXN1 PLXDC2 NREP KHDC1 KLHL1 CNTNAP2 OR8K1 SYT4 ST8SIA6 CNTN1 WDPCP SLCO4C1 NUP153 ARHGAP44 USP12 CPPED1 CACNA1B SLC27A2 MGMT LYNX1 MLANA IGFBP3 PTPRR PALLD SEMA3D KCTD16 GPC5 ZC3H15 NXPH1 SMNDC1 MKKS TTC13 DUSP26 PLPP1 PLPPR4 RFX8 CLIP1 SLC30A7 OR10C1 RBM41 SELENOP HTR1F HDX BRAT1 MED15 RBM24 RAI14 AMER1 PABPC5 ANKS1B MEGF11 NUMA1 CHMP1B HACE1 NALCN MAP2 MMUT TEX14 HNRNPLL THADA RAG2 TRIML1 SAMSN1 ST18 KLHL14 ANO2 SYT14 OXR1 DYSF HINT1 EDEM1 MTMR12 PTGER3 CDH9 NAV3 KCNB1 C10orf120 CNKSR2 SIX2 SLC6A19 SHISA6 TMEM184A SPINK13 IRF8 SV2B NR0B1 HMGA2 ROBO1 NUP85 TRIM77 FOXQ1 AHCYL2 S100A8 SGCG DNA2 SLC36A4 KLHL29 FZD1 DNAH9 FLACC1 DDR1 ASPH LHX8 TMTC2 SEMA4A YTHDF3 ABCA13 IMMP2L KCNIP4 TMEM273 TNFSF18 TNFAIP3 EPHA4 MKI67 URI1 ATP11B FMN1 KCTD12 PPCDC CASTOR1 OPRM1 MTBP ZBED5 MEP1A ARRDC4 CSTPP1 OR2A25 CTNND1 ARL15 CPA6 PDHA2 GRIK2 LRRTM4 TPCN2 PSMB7 ECI2 ARAP2 CCL1 ECT2L CEP89 ADGRV1 VOPP1 SLC28A2 DUSP1 EYS CPLANE1 ZNF521 GALNTL6 SNX18 FCGBP KLHL22 ZFPM2 CBX2 PLCB4 NEURL1B EMILIN2 RPAP3 SPAG17 WDFY4 HSPB8 FAM186B ANKFN1 TMEM182 BHLHE40 TRAPPC8 RIPK2 CFAP418 KDR DEUP1 RPL11 PABPC4L PKIA ZDHHC11 SLITRK5 HSD3B1 TRPS1 CNTN4 DDIT4L EXOC2 CD83 CTNNB1 ENAH ARHGEF11 NLGN4X RDX TRAPPC9 NPAS2 MACROD2 DLX4 FAM47B DUOX2 COL15A1 GPR85 HAO2 CALN1 BCKDHB TRIOBP OCA2 XYLT1 SIRPB1 SNTB1 DPT NUDT11 FUT9 OR4C45 JRKL RUSC1 PGLYRP3 CMTM4 UGT3A1 CD82 ALG5 EFR3B DNTTIP2 CIDEA FERD3L WFIKKN2 MTAP MTUS2 GPR174 MAPKAPK2 NCAM2 TUSC1 MFAP1 IGFBP7 KCNQ4 ACTR3B KLF12 DCAF1 CHRNA1 DCLK3 RASSF9 CUL4A SH2D4A ORC5 CCDC190 EDN1 ITIH5 RORA NKD2 NFIB TYRP1 NCF4 SLC7A11 SLAMF1 ID2 MICAL3 PCDH17 MSH6 KATNAL1 PTHLH TDRD3 PRDM13 ARHGAP11B FER AIFM3 RALB CHCHD4 FSCB RASGEF1C GRIN2A NPY CA14 ZMAT5 SLAMF6 ARHGEF37 TMEM230 GOLGA4 KRABD5 GLOD4 TAFA2 FRY CDH26 MMP3 SPATA33 PTPRM IQCE IRAK1BP1 BSPH1 TERT SPON2 ATP8B4 FAM114A2 PAX5 NFAM1 CDH6 CHD7 ZFHX3 SPPL2A ALDH1A2 SYNM EYA1 GMDS GPC6 DDX18 DCAF13 NFIA STAG1 PRMT6 EMB SDK1 PIN4 OXGR1 UBE2V2 RNF2 DCAF10 L3MBTL1 PCDH15 GLRA1 ADGRL3 CDYL HIPK2 RPRD2 DLC1 TRIB2 CACNA1I SLC18A2 TMEM132D PGM2 MTMR8 MAD1L1 RSPH14 PDZRN4 ITFG1 RAD51B EPS15L1 ADGRL4 STXBP5L PTEN TIAM2 MRPL54 RANBP3L ELAVL2 SNX12 FAM181B CHORDC1 CYP7B1 CSMD1 MMS19 SEMA3C SGMS1 APC ARFGEF2 RIOK2 BTC CLXN CLN8 C9orf57 NDUFA10 FZD7 ZNF322 ST6GALNAC4 PRPF40B IBTK BRIP1 MGA ADK EXOC6B PDE7A STIM2 NAF1 HNRNPD F13A1 B3GAT2 STAU2 FOXP1 CBLB PLEKHA4 SFI1 PPP2R2C ARID2 RYR2 REEP1 SPOCK1 EFCAB5 SNAP25 EIF2S1 LRPPRC NALF1 MBD2 TBL1XR1 NOX4 SPICE1 MYBPHL ZCCHC7 RTN4R CCDC63 SLC8A1 CDH18 IL13 ERC2 SH3GL1 TAFA5 NEDD1 ICMT HDAC9 CFAP52 ARHGAP24 SPOCK3 ZFP90 ACTRT2 ST3GAL3 SLC41A3 PIR IL1RAPL1 SLC44A1 CAPSL MMS22L BCL2 FLNB TRAF3 LIFR BPHL RPS6KB1 PTGES MAPK10 SMOC2 GLMP CHL1 SGK3 GEMIN8 NUP35 PLAC8 LRRC4C UBR1 STK32B ELFN2 TBC1D19 ADCY1 SHOC2 ROCK1 ADGRF1 ZFHX4 KBTBD11 FOXO3 LHX9 ATP8A2 WLS CDS2 SDHAF4 CLIC5 CEP55 GJA1 CCDC57 MEF2C LAMP3 RAB1A SLC38A9 MACROH2A1 TPM1 ADAMTS19 FOCAD LFNG SIDT1 ERAP2 ABCA8 GATA4 ZCCHC24 PGBD1 TRMT9B BTBD9 SCHIP1 LCORL ACER2 BRSK2 SYN3 WASF2 NES C9orf72 MEOX2 SLC16A7 DCANP1 POU6F2 PRDM9 HIVEP1 ANKRD18A ADAMTS12 MTR PIK3C3 GRM4 SNTG2 CLSTN2 DPPA5 SPATA31A6 FA2H RGS4 OVOL1 CDKN2B SCFD2 CCDC149 LRP1B USP45 RREB1 TNS3 CDKN1A SLC4A3 PLK1 EGFLAM TNR SPRED1 MAGEA4 MTREX CCDC93 NTNG1 CCDC171 ATOH1 HS3ST5 ODF2L KCMF1 EPB41L1 GLP2R AMELY POPDC3 SLC19A2 REDIC1 GATA3 CTNND2 ZMAT4 CCAR2 YDJC KCNV1 DHX15 SPECC1L SPRY3 DRC8 GNGT2 BLTP3A PKDCC GRM7 PLCB1 PPFIA2 LHX2 AR TMCO4 PTGS1 TLR4 NAALADL2 MGAT5 CEP85L BANF2 LRRC32 TNS4 FHIT DYNLT3 CHST11 PABPC1 MBL2 PRODH SPINK2 SPCS3 PDE4DIP SMAD2 NUDT7 PLEKHB2 TTLL7 MYO5C ACOT13 PM20D2 JARID2 LYPLA1 COMT CLINT1 HOMER1 PTGER4 PRR20C RUBCN IL1RAPL2 BNC2 DMD ASCC3 DENND4C GOLPH3L DMRTA1 DAB1 MOB2 TRIM2 NEDD9 DSEL SHH NSD3 CABIN1 DNAH17 PRMT8 HLA-DQA2 UBE3C FGF19 COP1 UQCRH CTCFL KIAA0319 MINDY3 C6orf89 TMEM100 MBOAT1 EPHA7 CHD1 ABCB5 KRTDAP RIT2 NOL4L LRMDA C8orf34 PLA2G15 SLC22A4 UNC93A CELA1 IQGAP1 FDFT1 SERPINE2 SLC6A15 GNA12 HAS2 SVEP1 DNAH10 TRIM7 CEP72 SBSPON PARM1 PCDH7 RABEP1 DDX53 UNC5D MSI2 DIPK2A AKT1S1 FAM135B NEUROD6 DNM3 SIAH3 MAGEB10 GRIN2B ME2 TRIM23 BIN2 NANOS1 SLC22A23 PI4KA SCGB1D2 C2orf42 INSIG2 HDGFL1 TRPA1 TANGO6 SAMD5 ANGPT1 DOK6 PTPN13 UBXN7 GRIA3 SHANK2 CGA PECAM1 ROBO2 TACR3 GINM1 REG3G ZMYND8 VCX3A LMBRD1 ETV3 BRINP3 ADAMTS16 RIMS2 SLMAP GYPC LHCGR JADE1 UBE2U GDAP1 LVRN CAP2 EPB41 UBAC2 ETS1 STK17A ANXA2 VTA1 GABPB1 WWOX MTMR2 FAM76B MAK NFKB1 GABRG3 FOXP2 CSPP1 ANKRD13C IPMK HACL1 TARBP1 BCOR ELOVL2 CAAP1 AGAP1 TRIM31 MKNK1 PLXDC1 EN1 PAIP2B RNGTT CADPS2 MKRN1 SCAF11 OR4C46 ST13 DOCK4 NRG1 TMEM63A STOX2 PABPC3 IKZF2 SERPINB1 MAST2 SPAG16 PHLDB2 DPP10 RORC SAMD8 FSTL5 IRX5 PLSCR2 SGCZ SLC1A3 TNIK NIPBL CEP164 XPNPEP3 MAN1A1 SFT2D2 SORCS3 IGSF11 BCHE IRF2BP2 PAM TPST1 EFNB2 POC1A ACVR2A MAGI1 CD2AP ZC3H12C MRGPRF ATP6V1C1 RAB3IP MRPL21 SLC52A3 WDR7 TRIP13 ALDH1B1 PIK3R4 GDNF MAFA OPRD1 ANKRD50 UBR2 ZSCAN23 TMPRSS13 TNNI3K SLC28A1 CHCHD3 RBM6 AUTS2 TRAF1 ANKHD1 DNAH5 FRAS1 IFT74 HTR1B CHST9 ANKRD44 ABCB4 SBNO2 SLC10A7 YTHDC2 ATE1 NAA11 AGBL4 WIPF3 CAST OTUD7A OSR2 STIM1 FGF10 SERP2 KLHL4 CRYZL1 DIAPH2 PRR32 SMTN ICE1 CCSER1 CTNNA2 PYROXD2 ING2 EXT1 TMEM132C PID1 FGF20 MED13L BAMBI CDH22 BACH2 CDKN2A SULT6B1 TOX INO80 KIT ARPP21 MCTP2 DROSHA KIRREL1 SEZ6L TGIF2LX ST8SIA5 RNF144A ARHGAP15 MPPED2 ZNF451 ARK2C PTPRC ABR TPRA1 UBE2NL EPHA6 RYR1 SMCO2 ZSWIM5 MSRB3 CA8 DSC3 MYLK4 MCHR1 OR11H12 FGF18 SPHKAP CDH10 SLC35E3 POLM EMSY FGF12 SPAG9 FBXL7 SLIT2 BRD2 MICALL2 RGS2 OR6M1 HS3ST3B1 NEDD4L SLC35B3 EIF5 ZBTB20 SDHAF1 NRIP1 POFUT3 NOAZFP TENT5A TECRL PREX2 LY75 ZBTB9 FASLG LEPROTL1 FBXO31 AVEN TMPRSS15 PKP1 IDH1 GRIP2 ZBED1 LARGE1 OTOGL BSPRY DPF2 TMEM47 ID4 ADGRL2 CREB5 CPXCR1 MAN1A2 PEDS1-UBE2V1 MAGI2 VAT1L DOP1A FBXO32 RPL7 FYB2 TM7SF3 MC4R PTPRN2 ARHGEF7 CXCL12 PLA2G6 USP46 IER3 TAOK1 SPRED2 DDR2 SH2D3C ITGBL1 SOX10 VPREB1 TBX18 OPA1 BCL2L10 DENND5B PGPEP1 FRMPD4 RADIL RASGEF1B OLFM1 ZMAT3 LAPTM4B DRC11 IFT56 ABCC4 YAF2 ERG KCNN2 TMEM229A KHDRBS3 RAB9A PRKN ADSS1 ERLIN1 LNX1 ARHGAP36 NENF ZNRF2 FRS2 XRRA1 ZC3HAV1 XCR1 RNF220 EEIG1 ABRACL IL6R KCNK9 EXOSC6 IMPA2 VPS4B TOP3B RASGRP1 HACD3 ST6GALNAC3 N4BP3 LPA MRTFA MRPS33 LDLRAD4 GALNT6 BCL9 MTDH GBA3 CENPF DEPDC1 TRIM24 PLOD2 HTR1A PRDM2 DDX1 DOK5 TMEM135 RBM33 GPRC5D PACC1 MAPRE3 CTHRC1 GLI3 PLA2G4A RNF121 LRFN5 CPS1 SLC25A18 UBE2QL1 SMC1B HNF4G HTR1E GABRG2 POM121L12 RBFOX2 CPNE5 KCNIP1 REPS1 PDGFRA TLE4 HMCN1 TTC27 ZWINT VCX2 OR8U8 TMEM174 ASAP1 CLSTN1 CFAP74 ZNRF3 SGO1 MYLIP UBXN2B LDB2 KCNMA1 UBAP2L NCR2 LPGAT1 PELO TRERF1 FCGR3B GXYLT1 GPR101 SLC12A7 PCDH9 TSPAN9 VRK1 RERE COL6A1 NUP210L SPN WRNIP1 USH2A ASB3 FRMD5 FAM171B DNAJC27 CDKL1 FAM13A IL17RA SLC35F3 SPATA4 LIMA1 SEC16A NEGR1 CELSR1 GCNT2 PXDC1 SEMA5A RPE65 B3GLCT SDK2 PEX5L FHAD1 MAF PTPRT TNFSF11 GALNT18 TMCO5A ADRA1D SNRNP70 TRPM1 RIOK1 GPR149 BNIP5 ERC1 NUBPL ATF7IP AGO1 PIK3R6 CARD11 SORCS1 TMEM33 ARVCF PDE4D TMSB4Y ATAD1 MARCHF11 IRX1 ABCG1 EPSTI1 PZP FBXL18 SECISBP2L KCTD1 FRG1 RRM2 FAM50B CDH2 CADM2 SLC44A5 NELL1 FBXO15 PHACTR1 SNX19 TNFRSF14 TGS1 MBNL2 INSR TTC14 ARX RYR3 ANXA2R C5orf22 FAXC ADORA3 GPR39 MID1IP1 NT5E MLLT3 XCL2 KLF10 SAXO1 SLC35D4 CHRM3 CASP12 BCAS2 RHOA CDH12 KDM1A POGK KHDRBS2 RASD2 FST GCFC2 KDM4C MAST1 DLGAP2 DCAF8L1 KIF26B ADRA1B MYO3A HMGN5 GBE1 NFIX LMO7 SLC4A4 EFNB1 CCBE1 IFNA4 TSBP1 TKTL1 CRB1 CIBAR2 RNFT1 ZBTB35 PPP1R16B YWHAQ GSG1 BID DTD2 IQCF6 IFNLR1 COL11A1 RICTOR SAP18 RAD51AP2 DTNBP1 MZT1 PATZ1 CLPTM1L PRUNE2 KLF5 ZCCHC9 NCOA2 LRRIQ3 CTDSPL2 RAMP3 RGS21 PFKP KIF21A NHS ANKRD6 PGBD5 CDK5RAP2 LRRC47 SPANXN1 MECOM SPRY2 FOXK1 WRN PPP1R2C GALC MITF TMEM167A FBXL17 C7orf25 CEP162 ASTN1 SVOPL QDPR VCAM1 C2CD3 CEP63 NAPA DENND1B SELPLG RALGAPA2 SDR16C5 VMP1 FOXD3 NEK6 ASCL1 TAC1 ZNF438 VANGL2 ETV1 ANKRD33B MRPL36 CSMD3 ARHGEF6 UNC5CL SLC9A3 HLA-DMA ST3GAL1 PMAIP1 NADK2 TNFRSF13C NAALAD2 MMP16 SGMS2 ANKRD17 KLF9 MDC1 FMN2 KCNH8 C6orf118 OLFM4 SUPT3H SOX9 NKAIN3 LRRC7 DRAXIN INTS1 NNT TENM4 VIPR2 MED30 SETBP1 SMYD3 BRWD3 THNSL1 FOXI3 TDRD7 RPS6KA2 SLC2A5 ZIC3 ZBBX RBFOX1 IL33 YTHDF1 CLDN20
Column: NIHMS362881-supplement-3.xlsx-TABLE_S7-Unnamed_11
Caption: the genomes of twenty-five metastatic melanomas and peripheral blood obtained from the same patients (**Supplementary Table S1**)

Genes (1366): MID1IP1 HS3ST3B1 EFNB2 AGTPBP1 ANXA2 LRRTM4 FAM76B FZD7 CCDC149 PTGES NIPBL SLCO1B1 NELFB KLHL25 DCAF5 GPC6 APOBEC3G TRAPPC8 FBXO15 SDK1 PCDH7 TBC1D1 KDM1A NFIX ZNRF3 MITF FGF12 USP46 EN1 ANXA1 GPR174 CATSPER2 SLCO4C1 GATAD1 CCDC102B CADPS2 MED15 PACRG NUP62CL PHLDA1 NWD2 JARID2 CHST9 SPEF2 TMEM47 JADE1 INO80C SAP30L SMAD2 COL11A1 CIBAR1 MRO EPHA7 NLRP1 EIF3J TNFRSF8 ANGPT1 ADRA1B EIF2S1 MEX3C PRKD3 TTLL1 PECAM1 TPPP ALG13 SLC2A13 ACTR3B RIOK2 KIAA0319 ELOVL2 GPR101 NAPA TOX3 RERE EDEM1 SDHAF1 GOLGA6L6 GLCCI1 PNPLA8 AMY1B IRS1 THAP12 ZWINT LHX2 SGCZ MRPS33 CAAP1 CNOT12 FAM135B KCNJ12 AGBL4 C7orf25 MAD1L1 MKRN1 PAIP1 PTGS1 DENND2C USP43 NOL4L VCAM1 PLAC8 EGFLAM TMEM215 KHDC1 UNC5D ATP6V1G3 IGFBP3 PI4KB FBRSL1 DRICH1 RNF166 LRP1B CD34 AKAP1 RNF220 MAGI1 NAF1 ADK DUSP5 ZSWIM2 MDC1 MPPED1 INSIG2 ZKSCAN5 SPINK9 RGS1 SEMA6D OR2A12 MKKS ARSJ NUMA1 C5orf34 PID1 EVA1B COPS2 BID ETS1 MED21 ANKS1B SHISA6 TUSC1 WDFY4 SLAMF6 ZNF426 HLX CELSR1 GBE1 PI15 TRMU NEGR1 URI1 HLA-DQA2 EIF5 SLC25A18 KDR CIBAR2 WIPF3 CSTPP1 ATE1 TULP2 PGLYRP3 IMMP2L MYO3A KCNC2 ATP6V1E1 ROCK1 WWOX PTGER4 EXT1 GPR39 ZBBX MAP2 BRIP1 GRM7 FHAD1 WDR64 HS3ST5 TPM1 CDH4 OPA1 KDSR PRDM7 RNFT1 OR4C45 OR52K1 CEP104 CNR1 HNRNPLL CDK6 CBX4 POGK HS3ST1 DAB1 IKZF2 RFX7 ZNF451 TAFA2 KCNV1 OCA2 RIMS1 LCORL ZCCHC8 DIAPH2 RNF169 C9orf72 STAU1 ZMAT4 QPCT EPHA6 ROBO1 CDS2 OR8J1 TAC1 ODF2L PTPRM NOX4 LUZP1 DENND6B KIF13A POM121L12 IRF1 COMT PTPRR SOX9 NEDD4L PLPP4 SOCS6 NAV3 BSPH1 ZBTB20 APBA2 ANKDD1A SELPLG MAK KNTC1 SAMD8 OSR2 CDH18 EGFL7 ATP11B BAGE3 PLA2G6 RTTN HTR1F PLXDC1 TERF1 ASAP1 CELA1 PDE6A CREB5 FBXL12 ZNF407 SGSM3 GBF1 PABPC4L DDX1 MSH4 GDAP1 SLMAP USPL1 TENM2 IGSF11 RSPO2 KLHL4 TPTE2 ZIC3 GPR85 VCX3A MTAP SPRED1 IFT74 KCNB2 PLXNB2 KLF9 IPMK CSNK1G1 VPREB1 TECRL CELF4 ARHGEF6 HDAC9 ME2 PM20D2 DYNC1LI2 LYPLAL1 C8orf34 EPS15L1 EYS SH2D4A RANBP3L PYROXD2 APCDD1 RANBP9 TBC1D19 PARVB ZBED5 NSD3 SH3GL1 RAMP3 SERPINB2 LMF2 ENAH POU6F2 CTCFL TNFRSF13C ANKRD33B CELF2 PLK1 DRC8 TBC1D22A MRGPRF YIPF5 RANBP17 GPC5 SNCA AMPH VPS13B FMN1 KLHL1 PCDH15 MSI2 CRB1 SYTL5 BACH2 OLFM4 APC TAOK1 SHBG ST3GAL1 FBXO31 NUDT14 ATXN1 SYCE3 LVRN NPC1 GGCT GSTA4 ZMAT3 LRRTM1 SLC44A1 XKR3 RAD54L2 NFAM1 CTNND2 ELAVL2 EIF3L PHF19 KCNK9 ADCY2 CFAP70 SCD5 NEDD9 PTCHD4 TRIM69 CDC42BPB CTSB SCFD2 PLEKHB2 SFI1 PRSS1 KCNN2 EMILIN2 LRFN5 STIM2 FANCA FGF18 PEAK3 SLC19A2 SERPINB1 SPICE1 PALLD SPINK13 TCF4 IDH1 TNNI3K BNC2 TPST1 SAP18 KIF26B GALNT18 CPT1B POC1A LOXHD1 IMPA2 COG2 GAL SDR16C5 GJA1 ARFGAP3 RSF1 DCC TP53 GDAP2 PLXNA4 DACT2 GABRG2 NELL1 CD2AP DCANP1 FAM171B SVEP1 SLC38A9 RRM2 FHOD3 CDKN2B IRF8 BRWD3 LGSN SLC52A3 SETBP1 SAXO1 CCDC57 ATF7IP DAAM1 NCOR1 TRAPPC2 FERD3L CCDC60 DHRS7C CHRM3 ZCCHC7 DYNAP SPANXN5 CPNE5 ID2 PEBP4 MBNL2 DMRTA1 FSTL1 SLC35D4 C6orf89 KCNH8 OR11H12 ASCL1 STXBP5L C6orf52 GFOD1 WSB1 KCMF1 BDNF HMOX1 NUP35 CECR2 LAMC2 KCTD12 PDZD9 OR5AK2 DUSP1 ENTHD1 SMC1B DDX43 BCHE NYAP2 PKN2 DYNLRB2 NDUFAF2 LUC7L2 NES BCL2L13 INSR RFTN2 HACD3 SPAG16 COL6A1 GRIN2A SCHIP1 CPA6 ADGRL3 MGAT5 MGA PPP2R2C HTR1A HNF4G OVOL1 ASTN1 RYR3 RPL22L1 ANXA2R ST8SIA5 KCNQ4 HAO2 SUPT3H CCDC63 GCFC2 FOXP4 KCNMB4 CDH10 RAD51AP2 ABCC4 HIVEP1 SLC4A5 PHACTR1 AVEN KBTBD11 AFF4 ARK2C EXOC8 DSEL CDKN2A ITGBL1 ASH1L SLC27A2 ZNF251 KLHL29 GRM1 RYR2 ETV1 TOB1 ZBTB35 FAM13A SLC44A5 YDJC SLC6A15 CNTN4 SPATA31A6 NT5E BCORL1 RPAP3 AFDN LRATD2 TXNRD2 PKIA PTPRD NUP210L ADAMTS19 RAE1 FBXO32 SGK3 CETN3 MICAL3 FXR1 FSTL5 PARM1 HACE1 ADAMTS12 TRMT13 GRK3 RAB14 BACH1 SLC35E3 MCF2L2 ATP6V1C1 SYT14 MC4R GRIN2B SNAP25 KHDRBS3 ERG CCDC39 NFKB1 SHOC2 MSH6 RPS6KB1 OPRM1 IL6R LPA TINAG TRAF1 L3MBTL1 RHOB THNSL1 SASH1 CFAP418 KLRC1 PPDPFL CREBRF ZBED4 TLN2 SNED1 CHORDC1 PREP CD9 HSPB8 RPRD2 MAGEB16 PABPC5 EXOC6B FER ASB3 SPN EMSY SEZ6L FHIT CHRNA1 DAG1 SPRY3 FLI1 SEMA4A KCTD16 LRTM2 MPPED2 DKK2 SEMA3D COLEC10 FUT9 NHS ANKRD50 MSRB3 HMGN5 PRR20C ALG1L2 EFR3B CCR7 GINM1 CSMD3 TMEM132C IFT27 DNAJB4 TARBP1 HDGFL1 ZP4 ZBTB18 SCG3 ZFP90 GNGT2 TRIM7 MAP3K7 RIPK2 SLC7A11 SIX2 PRDM2 SEMA3C DST ZNF530 PDGFRA CACNA1E BAGE RANBP6 PLA2G15 PDE4D EDN3 CYYR1 CDH22 NEDD1 PDZD2 SPINK7 SLC18A2 SDK2 FGD2 ANKRD17 TRPS1 SHFL ARHGAP11B SCGB1D2 SPANXN1 IRX5 SPINK5 EYA1 REEP1 UBE3C ADGRB3 HECA TSPAN9 CELSR2 NEUROD6 PAPOLA ZC3H13 KCNIP1 GHR YWHAQ OR11H1 FBXL17 GCNT3 MMP3 MIOX RBM24 NMUR2 TRIM77 ELP2 RER1 NOAZFP CDH2 RMND5B LHX8 MAN1A1 ITIH5 LCN15 AHCYL2 ZC3H15 TYRP1 DSCAML1 ERC2 PDLIM5 LINGO2 CCBE1 PCDH20 HERC2 KLF11 DOK6 SEPTIN3 ZFR CTNNA2 FRMPD4 AKR1D1 NRIP1 MGMT TPRG1 MYO16 KCNQ5 EMB DENND4C PPP1R16B GOLGA4 PDIA3 SLC10A7 HHIP CEP164 HSPB3 MED30 RADIL RAG2 ACTRT2 TBL1XR1 CARD11 TIGIT ARHGAP12 MTMR2 CACNG2 GAPVD1 DEFB112 PGBD5 RIMS2 CPS1 ZNF717 KIRREL1 DCAF1 STAC2 CRISPLD1 PSKH2 MLLT3 BIN2 ALDH1B1 WDR7 ZCCHC9 ADRA1D OXGR1 THADA DKKL1 KLF10 LCP1 UBAC2 JPH1 FOXJ1 PLA2G4A EDIL3 HTR1E SLC8A1 PRODH LARGE1 MAST1 TSLIG3B RALGAPA2 CNKSR2 ERLIN1 PSMB7 STAU2 CTNND1 BRSK2 TEF DUSP26 SHANK3 ATP8A2 TNR TNIK CACNA1I TENT5A GXYLT1 DNAH17 DLGAP2 RICTOR ENG DNAH9 CCDC186 IRAK1BP1 HLA-G SLC39A11 PCDH17 MMS22L C6orf132 SCRIB MAGI2 DMXL2 ZNF846 PPP6R2 FAM181B DNM3 MMD CEP89 LRRC27 GCLC TMEM158 KLF5 BASP1 TRPA1 MMS19 DTD2 NAA11 DROSHA KCTD17 TMEM167A TRIML1 AMELY TNFSF11 PGM3 SEMA5A CCDC171 VCX2 IRF2BP2 NCOA2 LDHA SORCS1 PCDH9 NAALADL2 SERPINB8 CCR3 ARMC1 FXR2 TENM4 SV2B AMER1 STIM1 VOPP1 KAZN SPRY2 CHST12 GABRA3 BHLHE40 CRYL1 ARHGAP36 TMCO4 ADGRL2 B4GALNT2 OTOGL OXR1 ASB17 TMEM132D HMGA2 MAST2 ARPP21 C8orf48 SMAP1 ANO2 CDH19 TTC27 DDX53 WDPCP ESRRG HAS2 ZNF385D IQGAP1 NR0B1 NDST4 GRM8 CEP63 GLI3 C1orf53 CUL4A RNLS MPDZ TMSB4Y RWDD2A WRN TAS2R5 FYB2 SERPINE2 BCKDHB CDYL TMEM260 SPATA4 DAB2IP LAMP3 SPCS3 NCR2 GRAMD4 SMTN TMEM100 SLC22A4 MTR BMP1 HOMER1 LRRC7 RPL11 SERPINA11 ARHGEF7 TAFA5 ADAMTS16 PRTG SYNM NEURL1B NRG1 NKAIN3 ABR IRX1 AUTS2 ELL RYR1 EFCAB5 RDX SMCO2 EPHA3 SVOPL LY75 SPOCK3 PIK3R4 GRIA3 TMEM273 CACNA1B RUNX1 CHCHD4 SORCS3 SYT1 MTMR12 SLIT2 DLX4 STK17A CNTNAP5 DCT FRMD5 RASGRP1 CITED2 HOOK3 SLC29A2 NMBR MAD2L1 KATNAL2 MAGEB18 FLNB FRY GNAI1 GDNF ZNF697 CDCA7 ABCB5 TMEM33 RHOQ DCDC2 ZBTB9 SGMS1 FBXL7 DNAH10 ORC5 CDH9 MAPKAPK2 KCTD1 FRS2 NAV1 DLC1 SUSD1 ITPR3 KLHL8 CLINT1 TTC14 MTDH ARHGAP24 PPCDC FCGBP LRPPRC TBX18 MACROD2 FSHR TENT5C UBE2U ATF6B SLC20A2 CAP2 CLSTN2 ST18 SMYD3 PREX2 ZSCAN23 FOXD3 SLIT3 GALC SLC2A5 S100A13 PMAIP1 SORD PRR32 RTF1 MTMR8 CCSER1 TGIF2LX RNF182 RGS17 GATM HTR1B USH2A USP45 PCDH1 SLC24A2 PABPC3 FOXG1 CEP85L GRIP2 TRERF1 ZBTB7C WASF2 MTUS2 TMEM135 CLDN23 TERB2 COPB1 PIP DCAF8L1 CTNNA3 KLHL22 PLXDC2 YTHDF1 STOX2 SLC30A4 RNF144A CLN8 GML TMCO5A HINT1 NANOS1 LPAR1 NCAM2 LRRC4C FMN2 MBOAT1 LY86 ANKRD6 BRD4 GRAMD2B TENT5D MTREX ARFGEF2 PTPRN2 NCF4 HMGXB4 SECISBP2L FAM47B LHFPL3 TLR3 WDR82 TRIM24 OR2A25 NR5A2 MTBP CADM2 KRABD5 CDKL1 KCNMA1 NNT ARL15 TPTE C6orf118 RBFOX2 TIAM2 CNTNAP2 ZBED1 FAM50B GPRC5D SHANK2 TMEM184B NLGN4X SLC1A3 FGF10 NAV2 ATP8B4 SRSF3 ETV7 AKAP13 ULK4 DRC11 LYPLA1 SNTG2 DEUP1 SLC28A1 PIK3C3 LAPTM4B ARHGAP15 MAN1A2 ABCG1 MAP2K4 CDC14C CYTH1 PRDM13 MCTP2 CLTRN GABRG3 NFIB VRK1 CSMD1 SBSPON MMUT ATRN RGS4 TEX14 ST6GALNAC3 CALN1 EFNB1 NPY JRKL BRINP3 TNS3 NUBPL UACA MMP16 UBXN2B TMEM184A OR4C46 ARHGEF11 PRMT6 HSD3B1 PRMT8 PRR5 SLC4A3 SHLD1 ADGRL4 CDH12 TRAPPC9 PDE7A PLSCR2 POFUT3 CDK5RAP2 DCLK3 AKT3 CCND1 TOP1 ALG12 DSC3 LIMA1 SULT4A1 PLCB4 C10orf120 LIFR CD109 MYEOV YTHDC2 PTCHD1 RAP1A RORA KDELR3 CYP19A1 KDM4C PPFIA2 SLITRK1 SFT2D2 GALNTL6 TBC1D17 DPP9 AR ROBO2 RASGEF1C GSX2 ANGEL2 UBE2QL1 THY1 HMCN1 ZNF396 PTHLH PFKP RNF168 ZFR2 RAD51B SNX12 PACS1 C2CD3 MAPK10 IL1RAPL2 UNC13C MAT2B SPAG17 DPP10 TIPE3 NDUFAF6 FAXC UIMC1 CCDC178 MED13L RBM33 FOXP2 ARSD CERK SLAMF1 VTA1 ALG5 AFF2 EPB41L1 SNX19 ZNF112 NALF1 EPSTI1 NAALAD2 KLHL14 HGSNAT FGF20 P3H2 LPGAT1 XYLT1 ECI2 RALB GLOD4 C4BPA ADCY9 HECW1 NOX3 TMEM230 NEK7 C2orf42 TNFSF18 SAMM50 LMO7 MINDY3 TBX1 FCGR3B VIPR2 TMTC2 GLDN TMEM267 CDH7 SIPA1L2 BTBD9 RAI14 LGR5 BBS10 POLM MYLIP GRIP1 BAMBI ITFG1 MYBPHL RALYL RBFOX1 PI4KA SHH TMEM231 ZNF521 FOXP1 SLC16A7 PLCB1 SLITRK5 ECHDC2 GATA3 SGK1 PTPRT C1QTNF6 MKI67 C1QB GLRA1 PBRM1 RIT2 DNAH5 MYO5C BCOR ADGRF1 C16orf82 AARS1 TNFRSF1B ZDHHC15 ZC3H3 ERC1 ADA2 GLMP CHST11 VAT1L TMPRSS13 PEX5L NUP153 TKTL1 MAF MEP1A FOXI3 OTUD7A PPP1R2C MACROH2A2 DDX18 FAM110B MAP3K7CL USP12 CEP55 DENND5B BRD2 TRPM1 KLF12 MPST SUMF1 MAPK4 ANKRD28 NKD2 CDKAL1 FAM81A GBA3 DOK5 MEGF11 RRAGD RPE65 SCAPER FAM227B ABCB1 CPXCR1 YTHDF3 ZNF281 RAB1A SAMD5 TDRD3 TMEM214 CHMP1B YAF2 CENPF SYN3 CDH6 CD82 RREB1 DNA2 PTEN LZIC SYT4 PCDH18 CBLB XRRA1 PLG KIF4B CNTLN GLP2R LDLRAD4 PRKN PRDM9 ATAD1 TRIM2 QDPR TNFRSF14 SNCAIP SIRPB1 SPANXD ZMYND8 RNF121 DMD HIPK2 GALNT1 DGKB RASSF9 PEDS1-UBE2V1 ANKFN1 SQOR SPG21 RBM6 KCNJ2 CASP12 RASD2 PTK2 TLE4 SLC35F3 ZNF618 BANF2 NXPH1 FRAS1 CCDC93 KLF6 PTPRC ZFAT DUOX2 GRIK2 TFAP2A ARRDC4 CHCHD3 TMEM229A ATP2A2 ARX PRUNE2 SPRED2 SIAH3 GPR149 DDR2
Column: NIHMS362881-supplement-3.xlsx-TABLE_S7-Unnamed_13
Caption: the genomes of twenty-five metastatic melanomas and peripheral blood obtained from the same patients (**Supplementary Table S1**)

Paper: PMC3367798 (part 1 of 2)
